Paper: PMC11760817
Source: Rummagene, which extracts columns of genes from supplementary tables. Genes are given as human symbols even where the study used another organism, and not in the table's order.

Column: mmc1.docx-13-Genes_1
Genes (11): CCNE1, E2F3, CDK2, HSP90AA1, BCL2, RUNX1T1, CDKN1A, EGFR, FGF2, TP53, CDK6
